Paper: PMC9373475
Gene lists read by software from the paper's tables and supplementary files (Rummagene). Names were converted to human gene symbols, whatever the organism studied; row order is not kept.

Column: main.nxml--Variable
Caption: of MAE and RMSE concerning this group of experiments are calculated, as shown in **Table 6**  The MAE and RMSE of VMD-GRU model using different forecasting variablesMAEHHWHSHCHWSHWCHSCHWSC
Genes (4): FUT1 MAP3K14 SLC6A1 TCN1
